Paper: PMC12832390
Source: Rummagene, which extracts columns of genes from supplementary tables. Genes are given as human symbols even where the study used another organism, and not in the table's order.

Column: fimmu-16-1724800.nxml-Table_1-Protein_cell_type
Genes (10): IL1B GRIN2A BDNF S1PR2 IL1R1 GRIA1 TNFRSF1A CCL2 GRIA2 GRIN2B
